Source: Rummagene, which extracts columns of genes from supplementary tables. Genes are given as human symbols even where the study used another organism, and not in the table's order.

Genes (29): ADAMTS12, ADAMTS14, ADAMTS2, ADAMTS3, ADAMTS7, ATP7A, BMP1, COLGALT1, COLGALT2, CRTAP, CYP1B1, DDR2, EXT1, FKBP10, FOXC1, FOXC2, GREM1, LOXL1, MMP11, NF1, P3H4, RB1, SCX, SFRP2, TGFB2, TGFBR1, TLL1, VIPAS39, VPS33B
Column: 41419_2025_7751_MOESM1_ESM.docx-6-Only_GOBP_COLLAGEN_FIBRIL_ORGANIZATION

Genes (303): ABI3BP, ACAN, ADAM10, ADAM19, ADAMTS1, ADAMTSL1, ADAMTSL5, ADIPOQ, AGRN, AMBN, AMBP, AMELX, AMELY, ANOS1, ANXA1, ANXA11, ANXA5, ANXA6, ANXA7, ANXA9, ASPN, BCAN, BGLAP, BGN, BMPER, BSPH1, CCN1, CCN2, CCN4, CCN5, CCN6, CD109, CDCP2, CHAD, CILP, CILP2, CLEC14A, COCH, COL10A1, COL15A1, COL16A1, COL17A1, COL18A1, COL19A1, COL21A1, COL22A1, COL23A1, COL24A1, COL25A1, COL26A1, COL27A1, COL28A1, COL4A1, COL4A2, COL4A3, COL4A4, COL4A5, COL4A6, COL6A2, COL6A3, COL6A5, COL6A6, COL7A1, COL8A1, COL8A2, COL9A1, COL9A2, COL9A3, COLEC12, COLQ, CPN2, CRELD1, CRELD2, CRIM1, CRISPLD1, CRISPLD2, CSPG4, CTSB, DCN, DMBT1, DMP1, DSPP, ECM2, EDIL3, EFEMP1, EGFL7, EGFLAM, ELANE, ELN, ELSPBP1, EMID1, EMILIN2, EMILIN3, EPYC, ESM1, EYS, F13A1, F2, FBLN1, FBLN2, FBLN5, FBLN7, FBN1, FBN2, FBN3, FGA, FGB, FGG, FGL1, FGL2, FN1, FNDC1, FNDC7, FNDC8, FRAS1, FREM1, FREM2, GAS6, GLDN, HAPLN1, HAPLN2, HAPLN3, HAPLN4, HCFC1, HMCN1, HMCN2, HSPG2, HTRA1, IBSP, IGFALS, IGFBP1, IGFBP2, IGFBP3, IGFBP4, IGFBP6, IGFBP7, IGFBPL1, IGSF10, IL6, IMPG1, IMPG2, INTS14, INTS6L, ITIH1, ITIH2, ITIH3, ITIH5, KCP, KERA, LAMA1, LAMA2, LAMA3, LAMA4, LAMA5, LAMB1, LAMB2, LAMB4, LAMC1, LAMC3, LGALS1, LGALS3, LGALS4, LGI1, LGI2, LGI3, LGI4, LMAN1, LRG1, LTBP1, LTBP2, LTBP3, LTBP4, MATN1, MATN2, MATN3, MATN4, MEPE, MFAP1, MFAP2, MFAP3, MFAP4, MFAP5, MFGE8, MGP, MMP9, MMRN1, MMRN2, MUC2, MXRA5, NCAN, NDNF, NELL1, NELL2, NID1, NID2, NPNT, NTN1, NTN3, NTN4, NTN5, NTNG1, NTNG2, NYX, OGN, OIT3, OLR1, OMD, OTOG, OTOL1, P3H3, PAPLN, PCOLCE, PF4, PLG, PLOD1, PLOD2, PLXDC2, PLXNB2, PODN, PODNL1, POMZP3, POSTN, PRELP, PRG2, PRG3, PRG4, PXDNL, PZP, RSPO1, RSPO2, RSPO3, RSPO4, S100A10, S100A11, S100A13, S100A4, S100A6, SBSPON, SEMA3C, SERPINA1, SERPINA3, SERPINB1, SERPINC1, SERPINE2, SERPINF1, SERPING1, SFTPA1, SFTPB, SFTPD, SLIT1, SLIT2, SLIT3, SMOC1, SMOC2, SNED1, SPARC, SPARCL1, SPOCK1, SPOCK2, SPOCK3, SPON1, SPON2, SPP1, SRGN, SRPX, SRPX2, SVEP1, TECTA, TECTB, TGFB1, TGFBI, TGM2, TGM3, THBS1, THBS2, THBS3, THBS4, THSD4, TINAG, TINAGL1, TNC, TNFAIP6, TNN, TNR, TSKU, TSPEAR, VCAN, VIT, VTN, VWA1, VWA2, VWA3A, VWA3B, VWA5A, VWA5B1, VWA5B2, VWA7, VWDE, VWF, ZP1, ZP2, ZP4, ZPLD1
Column: 41419_2025_7751_MOESM1_ESM.docx-6-Only_Matrisome

Genes (729): ABCG2, ABCG5, ABHD14A, ACKR3, ACP3, ACP5, ACSL5, ACTR3B, ADAMTS17, ADAMTSL4, ADCY3, ADI1, ADISSP, ADM, ADRB1, AFG2A, AGBL3, AGMAT, AHSA1, AK1, AKR1C1, AKR1C2, AKR7A3, ALDOA, ALDOC, ALG3, ALPG, ALPP, AMIGO3, ANG, ANKRD13B, AOC2, AOC3, APLN, APOE, AQP1, AQP11, ARF4, ARHGAP44, ARID3C, ARL14EPL, ARL4A, ARMCX5-GPRASP2, ARRDC4, ARSG, ARSL, ASB9, ASIC3, ATAD3A, ATAD3B, ATG9B, ATIC, ATP1B2, ATP6V0D2, B3GAT3, BAMBI, BARX2, BATF3, BBS5, BCL2L10, BCS1L, BEX5, BICD1, BMAL1, BMP6, BOD1, BOP1, BPIFA2, BUD23, C12orf76, C1QBP, C1orf210, C1orf216, C20orf204, C2CD2L, C7orf57, C8orf44-SGK3, C9orf78, CA12, CA2, CA9, CACYBP, CAD, CALHM6, CAMK2N1, CAND2, CARD18, CARMIL2, CARS2, CC2D2B, CCDC34, CCDC78, CCDC86, CCL26, CCNB1IP1, CCNQ, CCT5, CD163L1, CD52, CD68, CD70, CDA, CDC123, CDC26, CDC45, CDCA7, CDHR3, CDK20, CENPS-CORT, CEP15, CERS2, CFAP20DC, CFAP263, CFAP298, CHCHD3, CHORDC1, CHST11, CHST7, CISD3, CLCN2, CLEC7A, CLK1, CLMP, CLN6, CLU, CMSS1, CNBD2, CNBP, CNFN, CNIH2, CNNM1, CNTNAP3C, COA6, COPRS, COQ10A, COQ8A, COTL1, COX16, CPA4, CPLX1, CPNE7, CRADD, CREG2, CRLS1, CRPPA, CRYAB, CRYZL2P-SEC16B, CSF2, CSMD3, CSTF2, CT83, CTPS1, CTSV, CTU2, CXCL3, CXCR4, CYB561D2, CYP1A1, CYP24A1, CYP27B1, CYP39A1, CYP4F11, CYP4F3, CYP4V2, DAW1, DCAF13, DCK, DCLK1, DCTD, DDIT3, DDIT4, DDN, DEDD2, DHDH, DHODH, DHRS9, DHX37, DKC1, DKK4, DNAAF4, DNAH17, DNAJA1, DNAJA3, DNAJA4, DNAJB1, DNAJB4, DPF1, DPF3, DPM2, DRAP1, DSCC1, DUSP1, DUSP2, DYDC2, E2F1, E2F4, EBNA1BP2, EEF1A2, EEF1AKMT1, EEF1AKMT3, EEF1E1, EID3, EIF2B3, EIF3B, EIF3C, ELF3, EMC7, ENO2, ENOX1, ENPP2, ENTR1, EPDR1, EPHX1, EPHX4, ESYT3, EWSR1, EXOSC3, EXOSC5, FABP5, FAM174B, FAM186B, FAM216A, FAM222A, FAM228B, FAM234B, FAM25A, FAM81A, FAM81B, FARSB, FBLIM1, FBXO39, FCRLB, FGF11, FGFR1, FGFR4, FKBP4, FMO3, FOLR3, FOS, FOSL1, FRMD3, FTH1, FTL, FUNDC2, FUS, FXN, G0S2, GADD45A, GADD45B, GADD45G, GALNT18, GAREM2, GAST, GCNT3, GCSH, GDF15, GDPD3, GJB7, GLIS3, GLS2, GPAT3, GPD1, GPHRB, GPNMB, GPR160, GPR50, GPX2, GTF2A2, GYG1, GZMB, H1-3, H1-4, H2AC13, H2AC14, H2AC17, H2AC18, H2AC19, H2AC20, H2AC21, H2AJ, H2BC11, H2BC14, H2BC18, H2BC21, H2BC26, H2BC4, H2BC5, H3C10, H3C13, H3C2, H3C4, H4C9, HAUS7, HBA1, HBA2, HDHD5, HHEX, HILPDA, HM13, HNMT, HOXA10, HOXB2, HOXC9, HSD11B2, HSD17B3, HSD17B6, HSF2BP, HSPA1A, HSPA1B, HSPA2, HSPA6, HSPA8, HSPH1, HTR7, HYPK, ID2, ID3, IDH3A, IER5, IFT27, IL17RB, IL1R2, IL23A, IL27RA, IL33R, IL40, IL6R, IMP4, INSC, INTS10, IPO4, IQCE, ISM1, ISOC1, ITGA5, ITGA7, ITGAE, ITGB1BP1, ITGB7, ITPR1, IZUMO4, JCAD, JHY, JUN, KARS1, KAT2A, KCNC4, KCTD13, KCTD7, KHDC1L, KHDRBS3, KIAA1549L, KIF17, KIF26B, KISS1R, KLF10, KLF2, KLHL25, KLHL35, KLK7, KPNA7, KREMEN2, KRT14, KRT16, KRT86, LAMTOR5, LCA5L, LDHA, LDLRAD3, LEF1, LGALS7B, LHFPL5, LHX6, LMTK1, LONRF3, LPAR3, LRATD1, LRRC15, LRWD1, LSM12, LTB4R, LTB4R2, LY6D, LY6K, LYAR, LYSET, MAGEB2, MAGIX, MANEAL, MAOB, MAP1LC3B2, MAP2K1, MAP2K4, MARCKSL1, MARS2, MCM2, MCM3, MCM4, MCM6, MCRIP1, MEAF6, MED20, MEIS3, METAP1D, METTL21A, MEX3B, MFNG, MFSD12, MICOS10-NBL1, MINDY4, MIPEP, MISO1, MIX23, MLLT11, MMP7, MOK, MORN2, MORN4, MPP1, MPPE1, MRC2, MRPL18, MRPL3, MRPL39, MRPS23, MRPS26, MRPS35, MSANTD3, MSMB, MT1X, MTARC1, MTHFD1L, MTHFS, MUC13, MXRA8, MYH3, MYLK, NAAA, NAPSA, NARS2, NAT10, NDRG1, NECAB2, NECAP1, NETO2, NFIL3, NGRN, NMB, NME2, NOC2L, NOL10, NOLC1, NOP16, NPHP4, NPIPA2, NPL, NPR3, NPRL3, NQO1, NR1D1, NRG1, NSMF, NUBP1, NUDC, NUDT15, NXPH4, ODC1, OSBP2, OSBPL5, OSBPL6, OSR2, PABPC1L, PACC1, PACRGL, PAQR6, PAQR9, PARP16, PARVG, PASD1, PBX3, PCDHAC1, PCP2, PDCL3, PDE2A, PDE6G, PDK1, PDSS1, PDXP, PEA15, PEMT, PFDN2, PFKFB3, PGF, PHEX, PHKA1, PIGX, PIK3AP1, PIM1, PINLYP, PINX1, PITPNM2, PLAT, PLCB2, PLEKHG4, PLIN2, PLXND1, PMAIP1, PMP22, PNO1, POLR3G, POPDC3, PORCN, POU3F1, PPCDC, PPFIA4, PPID, PPIL1, PPP1R14C, PPP1R15A, PPP1R3C, PREX1, PRKAR1B, PRKCE, PRMT3, PRPS1, PSAT1, PSEN2, PSG1, PSG2, PSG4, PSG6, PSMC3IP, PTCH2, PTDSS1, PTGES3, PTGS1, PTX3, PUS1, QDPR, QRICH2, QSOX2, RAB38, RAB7B, RABEPK, RAMP1, RBM14, RBM19, RERG, RGS2, RGS4, RINL, RNASE7, RND1, RNF183, RNF187, RNF32, ROPN1L, RPA2, RPF2, RPIA, RPL22L1, RPP40, RRAD, RRAGD, RRP12, RSRP1, RUVBL1, RWDD4, RXYLT1, S100P, S1PR1, SAMD1, SBDS, SBSN, SCFD2, SCIN, SCLY, SDHAF3, SELENOP, SEMA3G, SERPINB7, SFXN4, SH2D1B, SH2D2A, SH3BP5, SHC3, SHC4, SHLD3, SIGMAR1, SIRPB2, SKIC8, SLAMF9, SLBP, SLC13A3, SLC16A2, SLC17A7, SLC19A1, SLC25A15, SLC25A20, SLC25A4, SLC25A45, SLC29A1, SLC34A3, SLC35E4, SLC35G1, SLC38A5, SLC39A3, SLC5A1, SLC5A6, SLC6A12, SLC6A8, SLC9A9, SMAD9, SMCO4, SMIM10, SMIM20, SMKR1, SMS, SMYD2, SNAI1, SNRPA1, SNRPD1, SORCS3, SOWAHD, SPATA6, SPG21, SPHK1, SPIN2B, SPINDOC, SPRR2E, SRM, SRPRB, SRSF1, STAC, STC1, STC2, STK39, STRAP, SUMO4, SUN3, SURF2, SWI5, SYTL3, TBX1, TBXAS1, TCOF1, TCTA, TECPR2, TEKTIP1, TERT, TEX13C, TEX30, TFCP2L1, TFDP1, TFPI2, THNSL2, TIGD6, TIMM10B, TIPE3, TM4SF19, TMCC2, TMEM132B, TMEM150A, TMEM158, TMEM242, TMEM25, TMEM38A, TMEM38B, TMEM70, TMEM74B, TMEM9B, TMSB15A, TNF, TNFRSF10D, TNFRSF8, TNFSF9, TNNT2, TOMM34, TOMM40, TOMM6, TOP1MT, TPBG, TPD52L1, TRAP1, TREML2, TRIM9, TRMT1, TRMT61A, TRPV1, TSEN2, TTC27, TTC36, TUSC3, TXNIP, TYRO3, UBB, UBC, UBE2D4, UBE2F, UBE2V1, UBQLN4, UBTF, UHRF1, UNG, UPK2, UPP1, UQCC5, USP47, VARS1, VCF2, VDAC1, VGF, WDR12, WDR4, WDR76, WFDC3, WHRN, WNT10B, XKR9, XYLB, ZBTB8B, ZDHHC11, ZFAND2A, ZHX1-C8orf76, ZMYND12, ZNF365, ZNF586, ZNF692, ZPR1
Column: 41419_2025_7751_MOESM1_ESM.docx-6-Only_MMA_PSC_up

Genes (28): AEBP1, ANXA2, CHADL, COL11A1, COL12A1, COL13A1, COL14A1, COL1A1, COL1A2, COL3A1, COL5A1, COL5A2, COL5A3, COMP, DPT, EFEMP2, EMILIN1, FMOD, LOX, LOXL3, LOXL4, LUM, OPTC, PLOD3, PXDN, SERPINF2, SERPINH1, TNXB
Column: 41419_2025_7751_MOESM1_ESM.docx-6-GOBP_COLLAGEN_FIBRIL_ORGANIZATION_AND_Matrisome_NOT_MMA_PSC_up

Genes (14): ANGPTL4, CCN3, COL20A1, COL6A1, CTHRC1, ECM1, IGFBP5, ITIH4, LAMB3, LAMC2, PCOLCE2, RELN, VWCE, ZP3
Column: 41419_2025_7751_MOESM1_ESM.docx-6-Matrisome_AND_MMA_PSC_up_NOT_GOBP_COLLAGEN_FIBRIL_ORGANIZATION

Paper: PMC12116754
